Paper: PMC12639080
Gene lists read by software from the paper's tables and supplementary files (Rummagene). Names were converted to human gene symbols, whatever the organism studied; row order is not kept.

Column: 41598_2025_25299_MOESM1_ESM.csv--x
Genes (1535): A1BG, A1CF, A2M, AADAC, AADAT, AASS, ABAT, ABCA1, ABCA10, ABCA5, ABCA6, ABCA8, ABCA9, ABCB1, ABCB11, ABCB4, ABCC1, ABCC2, ABCC6, ABCC9, ABCD3, ABCG2, ABCG5, ABCG8, ABHD17C, ABHD6, ABLIM3, ABR, ACAA1, ACAA2, ACACB, ACAD11, ACADL, ACADM, ACADSB, ACADVL, ACAT1, ACAT2, ACLY, ACMSD, ACO1, ACOT12, ACOT13, ACOT2, ACOX1, ACOX2, ACSL1, ACSL4, ACSM2A, ACSM2B, ACSM3, ACSM5, ACSS3, ACTG1, ACTN4, ACTR3, ACY1, ADAM28, ADAM9, ADAMTSL3, ADCY10, ADD3, ADGRA3, ADGRF1, ADGRG1, ADGRG6, ADGRG7, ADGRL2, ADH1A, ADH1B, ADH1C, ADH4, ADH6, ADHFE1, ADI1, ADK, ADRA1A, AFM, AFMID, AGL, AGMAT, AGMO, AGR2, AGR3, AGT, AGTR1, AGXT, AGXT2, AHCYL2, AHNAK2, AHSG, AIG1, AKR1B10, AKR1C1, AKR1C2, AKR1C4, AKR1C8, AKR1D1, AKR7A3, ALAD, ALAS1, ALB, ALDH1A1, ALDH1B1, ALDH1L1, ALDH1L2, ALDH2, ALDH3A2, ALDH4A1, ALDH5A1, ALDH6A1, ALDH7A1, ALDH8A1, ALDOB, ALPL, AMACR, AMBP, AMDHD1, ANG, ANGPTL1, ANGPTL3, ANGPTL4, ANGPTL6, ANKRD22, ANKRD27, ANKRD36, ANKRD36B, ANLN, ANPEP, ANXA1, ANXA2, ANXA3, ANXA4, ANXA5, ANXA6, ANXA9, AOX1, AP1M2, AP1S3, AP2B1, AP3M2, APBA1, APCS, APMAP, APOA1, APOA2, APOA5, APOB, APOC1, APOC2, APOC3, APOE, APOF, APOH, APOM, AQP11, AQP9, AR, AREG, ARFGEF3, ARG1, ARHGAP11A, ARHGAP11B, ARHGAP18, ARHGAP26, ARHGEF26, ARHGEF38, ARL14, ARSL, ART4, AS3MT, ASAP2, ASGR1, ASGR2, ASL, ASPA, ASPDH, ASPM, ASS1, ATAD5, ATF5, ATP10B, ATP11C, ATP1A1, ATP1B1, ATP1B3, ATP2B2, ATP8B1, AVPR1A, AZGP1, B3GNT5, B4GALNT3, B4GALT5, BAAT, BACE2, BAIAP2L1, BARD1, BBOX1, BCAS1, BCHE, BCKDHB, BCL2L15, BCO2, BDH1, BHLHE41, BHMT, BHMT2, BICC1, BICD1, BIRC3, BKGD, BMAL2, BMP10, BMPER, BNIP3, BPHL, BRIP1, BST2, BTD, BTG2, BUB1, BZW2, C12orf75, C1R, C1RL, C1S, C1orf116, C2, C2orf72, C3, C3orf52, C4B, C4BPA, C4BPB, C5, C6, C6orf132, C7, C8A, C8B, C8G, C9, CA12, CA5A, CACNA2D1, CADM1, CAPN2, CAPN3, CAPN8, CARMIL1, CASK, CAT, CATSPERB, CBS, CCDC6, CCL14, CCL16, CCL18, CCL20, CCN2, CCNA2, CCNB1, CCNB2, CD109, CD14, CD209, CD24, CD2AP, CD44, CD47, CD55, CD58, CD5L, CD9, CDA, CDC37L1, CDC6, CDCA7, CDCP1, CDH11, CDH17, CDH2, CDH3, CDHR5, CDK1, CDKN3, CDO1, CDS1, CEACAM5, CEACAM6, CEACAM7, CECR2, CEMIP, CENPE, CENPF, CENPI, CENPK, CEP152, CEP55, CERS6, CES1, CES2, CES3, CETP, CFB, CFH, CFHR1, CFHR2, CFHR3, CFHR4, CFHR5, CFI, CFL2, CGNL1, CHD3, CHI3L1, CHMP4C, CHRNA5, CHST9, CIDEB, CIP2A, CIT, CKAP2, CKAP2L, CKAP5, CKMT1A, CKMT1B, CLDN1, CLDN18, CLDN7, CLEC1B, CLEC4G, CLEC4M, CLIC1, CLSTN1, CLTRN, CLU, CLUH, CLYBL, CMTM4, CMYA5, CNDP1, CNGA1, CNKSR3, CNTLN, CNTN3, COBLL1, COL10A1, COL12A1, COL4A1, COL8A1, COLEC10, CP, CPB2, CPEB4, CPED1, CPN1, CPN2, CPS1, CPT2, CRAT, CREB3L3, CRHBP, CRP, CRYL1, CTBP2, CTH, CTHRC1, CTSC, CTSE, CTSO, CTTN, CTTNBP2NL, CUX2, CXCL12, CXCL2, CXCL5, CXCL8, CXCR4, CYB5A, CYP1A1, CYP1A2, CYP26A1, CYP27A1, CYP2A13, CYP2A6, CYP2A7, CYP2B6, CYP2C18, CYP2C19, CYP2C8, CYP2C9, CYP2D6, CYP2D7, CYP2E1, CYP2J2, CYP2S1, CYP39A1, CYP3A4, CYP3A43, CYP3A5, CYP3A7, CYP4A11, CYP4A22, CYP4F11, CYP4F12, CYP4F2, CYP4F3, CYP4V2, CYP4X1, CYP7A1, CYP7B1, CYP8B1, DAO, DBH, DBT, DCAF11, DCLRE1C, DCXR, DDTL, DECR1, DEPDC1B, DEPDC7, DGAT2, DGKA, DGKH, DHCR24, DHODH, DHRS1, DHRS2, DHTKD1, DIO1, DKK1, DLGAP5, DMBT1, DMGDH, DNAJA4, DNAJC10, DNAJC12, DNASE1L3, DPYD, DPYS, DRAM1, DSC2, DSG1, DSG2, DTL, DUOX2, DUOXA2, DUSP1, DUSP10, DUSP16, DYNC2H1, ECHDC2, ECHDC3, ECHS1, ECI2, ECM2, ECT2, EDIL3, EDN1, EDNRB, EEIG2, EFNA5, EFNB2, EGLN3, EHF, EHHADH, ELAPOR1, ELF4, ELL2, ELOVL2, ELOVL7, EMB, EMP1, ENAH, ENPEP, ENPP1, ENTPD1, ENTPD5, EPB41L4B, EPB41L5, EPCAM, EPHX1, EPHX2, EPPK1, EPS8, EPS8L3, ERLIN1, ERN2, ERO1A, ERO1B, ERRFI1, ERV3-1, ESCO2, ESR1, ESRP1, ETFB, ETFDH, ETNK2, ETNPPL, ETV6, EVA1A, EZH2, EZR, F10, F11, F12, F13B, F2, F3, F5, F7, F8, F9, FA2H, FABP1, FAH, FAM111B, FAM117B, FAM135A, FAM20A, FAM8A1, FANCD2, FANCI, FAR1, FAR2, FAT1, FAXDC2, FBP1, FBXO32, FCN2, FCN3, FER1L6, FERMT1, FERMT2, FETUB, FGA, FGB, FGD6, FGG, FGGY, FGL1, FH, FHDC1, FKBP14, FKBP5, FKBP9, FLNA, FLVCR1, FLVCR2, FMN1, FMNL2, FMO3, FMO4, FMO5, FMOD, FNBP1L, FNDC1, FNDC4, FOLH1, FOXM1, FOXO1, FOXQ1, FRAS1, FRRS1, FST, FTCD, FURIN, FUT2, FUT8, FXYD1, FXYD3, FYB2, G6PC1, GABARAPL1, GABRP, GADD45B, GADD45G, GALNT12, GALNT3, GALNT5, GALNT7, GALT, GAMT, GAS2, GAS2L3, GATM, GBA3, GBE1, GBP7, GC, GCDH, GCGR, GCH1, GCKR, GCLC, GCLM, GCNT3, GCSH, GDA, GEM, GFPT1, GFRA1, GGCX, GHR, GJA1, GK, GLDC, GLS, GLS2, GLT1D1, GLUD1, GLUD2, GLYAT, GLYATL1, GLYCTK, GMDS, GNAO1, GNE, GNMT, GOLM1, GOLPH3L, GOLT1A, GOT1, GOT2, GPAM, GPC4, GPC6, GPD1, GPD2, GPHN, GPLD1, GPR160, GPR37, GPSM2, GPT2, GPX3, GPX8, GRAMD1B, GRB14, GREM2, GRHL2, GRHPR, GSTA1, GSTA2, GSTA3, GSTM3, GSTP1, GSTZ1, GULP1, GYS2, H2AC11, H2AC13, H2AC19, H2AC4, H2AC6, H2AC8, H2BC11, H2BC12, H2BC14, H2BC17, H2BC18, H2BC21, H2BC5, H2BC9, H3C10, H3C12, H3C13, H3C2, H3C7, H4C15, H4C2, H4C4, H4C5, H4C8, H6PD, HAAO, HABP2, HADH, HAGH, HAL, HAMP, HAO1, HAO2, HAVCR1, HDAC1, HELLS, HEPACAM, HEPH, HGD, HGF, HGFAC, HHLA2, HJV, HK2, HLF, HMGB2, HMGCL, HMGCS2, HOGA1, HOXB5, HP, HPD, HPGD, HPN, HPR, HPX, HRG, HS3ST3B1, HSD11B1, HSD17B13, HSD17B14, HSD17B2, HSD17B4, HSD17B6, HSDL2, HSPA1B, HSPH1, HTR1D, HYAL1, ICA1, ID2, IGF1, IGF1R, IGF2BP2, IGF2BP3, IGFBP1, IGFBP2, IGFBP4, IGSF23, IL18, IL1RAP, IL2RG, IL6R, IL6ST, INAVA, INHBB, INHBC, INPP4B, INSIG1, IQGAP1, IQGAP2, IQGAP3, IRS2, ISOC1, ITGA2, ITGA3, ITGA6, ITGA9, ITGAV, ITGB4, ITGB6, ITGB8, ITIH1, ITIH2, ITIH3, ITIH4, ITPR2, ITPR3, IVD, IVNS1ABP, JAG1, JPT1, JUP, KAT2B, KCND3, KCNE3, KCNN4, KCNT2, KDELR3, KDM5B, KHK, KIF11, KIF14, KIF18A, KIF20B, KIF23, KIF2A, KIF2C, KIF4A, KIF5B, KITLG, KLB, KLF12, KLF5, KLF9, KLKB1, KMO, KNG1, KNTC1, KPNA2, KRT17, KRT19, KRT20, L3MBTL4, LAD1, LAMA3, LAMA4, LAMB1, LAMB3, LAMC1, LAMC2, LAPTM4B, LARP1B, LBP, LCN2, LDHB, LDHD, LEAP2, LECT2, LEPR, LGALS3, LGALS4, LGSN, LIF, LIFR, LIMA1, LIMK2, LIN7A, LIPC, LIPG, LIPH, LMNB1, LONP2, LPA, LPCAT2, LPIN2, LRG1, LRIG3, LRRC1, LRRC66, LRRC8B, LXN, LY75-CD302, LYVE1, LYZ, MACC1, MAL2, MALL, MAML2, MAN1A1, MAN1C1, MANSC1, MAOA, MAOB, MAP4K5, MAPRE1, MARCO, MASP1, MASP2, MAT1A, MBL2, MBNL3, MBOAT1, MBOAT2, MCC, MCM3, MCM6, MCM8, MCTP2, MCU, MECOM, MEGF9, MELK, MFAP3L, MFSD2A, MFSD6, MGAT5, MGP, MIA2, MICU3, MINDY2, MKI67, MLIP, MLLT3, MLXIPL, MLYCD, MME, MMP1, MMP12, MMP14, MMP7, MMUT, MNS1, MOCOS, MOCS1, MOGAT2, MPC1, MPDZ, MPV17L, MPZL1, MPZL2, MRC1, MRO, MS4A8, MSI2, MSMO1, MST1, MST1R, MT1A, MT1B, MT1E, MT1F, MT1G, MT1H, MT1HL1, MT1M, MT1X, MT2A, MTARC1, MTARC2, MTHFD1, MTHFD2, MTHFD2L, MTMR11, MTMR2, MTSS1, MTSS2, MTTP, MUC1, MUC13, MUC17, MUC5AC, MUC5B, MUCL3, MXD1, MXRA5, MYB, MYBPC1, MYEF2, MYEOV, MYO10, MYO1A, MYO1B, MYO1D, MYO5C, MYO6, MYOF, MYOM1, MYRIP, N4BP2L1, NADK2, NAT2, NAT8, NAV2, NCAPD2, NCAPG, NCAPG2, NCAPH, NCEH1, NCK2, NCKAP1, NDC1, NDC80, NDRG1, NDRG2, NEB, NEDD1, NET1, NETO2, NFE2L3, NFIA, NFIL3, NHERF2, NIBAN1, NID1, NIPSNAP1, NNMT, NNT, NPNT, NQO1, NR0B2, NR1H4, NR1I2, NR1I3, NR5A2, NRARP, NSUN6, NT5C3A, NUDT7, NUF2, NUGGC, NUP205, NUSAP1, OAF, ODF2L, OGDHL, OIT3, OLFM4, OLFML2B, OLR1, ONECUT1, ORM1, ORM2, OSBPL10, OSBPL3, OTC, OXCT1, PAH, PAIP2B, PAK1, PALMD, PAM, PANK1, PAPSS1, PAPSS2, PAQR5, PARD6B, PARM1, PBLD, PC, PCBD1, PCCA, PCCB, PCDH7, PCDHB14, PCK1, PCK2, PCNX2, PCSK5, PCSK6, PDE3B, PDE5A, PDE7B, PDK4, PDP1, PDZK1, PDZK1IP1, PEBP1, PECR, PELI1, PEMT, PEPD, PFKFB1, PFKFB2, PFKP, PGLYRP2, PGM1, PGM2L1, PGRMC1, PHAF1, PHKA2, PHLPP1, PHYH, PI3, PID1, PIK3C2G, PIK3R1, PIP5K1B, PIPOX, PIWIL4, PKLR, PKM, PLA1A, PLA2G12B, PLA2G2A, PLA2G4A, PLA2R1, PLAU, PLAUR, PLBD1, PLCB4, PLCE1, PLCH1, PLEKHS1, PLG, PLGLB1, PLGLB2, PLIN2, PLIN4, PLK1, PLLP, PLP2, PLPP2, PLPP3, PLS1, PLSCR4, PLVAP, PMP22, PNMA1, PNPLA3, PNPO, POC1B, POF1B, POLD3, POLQ, POLR1E, POMK, PON1, PON3, POR, POSTN, POTEE, POTEF, POTEI, POTEJ, PPARA, PPARGC1A, PPP1R1A, PPP1R3C, PPP1R9A, PPP2R1B, PPP4R1, PRC1, PRDX6, PRG4, PRKCI, PRKDC, PRLR, PROC, PRODH2, PROM1, PROS1, PROX1, PROZ, PRR11, PRR15L, PRSS12, PRSS8, PRTFDC1, PSAT1, PSD3, PTBP3, PTGR1, PTGS2, PTP4A1, PTPN12, PTPN14, PXDC1, PXMP2, PYGB, PYGL, PZP, QDPR, QSOX1, RAB11FIP1, RAB25, RAB27B, RACGAP1, RAD51AP1, RANBP3L, RARRES2, RASD1, RASEF, RASGEF1B, RASSF6, RAVER2, RBL1, RBMS2, RBP4, RBP5, RCC2, RCL1, RDH16, REEP6, REG4, RELN, RGN, RHBDL2, RHOB, RIDA, RIPK2, RND1, RND3, RNF125, RNF145, RNF152, RORA, RORC, RPIA, RRAS, RRM2, RTP3, RUMY3, RUMY4, S100A10, S100A11, SAA1, SAA2, SAA4, SACK1B, SALL1, SAMD12, SAMD9, SARDH, SAT2, SC5D, SCARB1, SCCPDH, SCML1, SCN9A, SCNN1A, SCP2, SCRN1, SDC2, SDR16C5, SDS, SEBOX, SEC14L2, SEC14L4, SEC16B, SEL1L3, SELENBP1, SELENOO, SELENOP, SEMA3C, SEPSECS, SERPINA1, SERPINA10, SERPINA11, SERPINA3, SERPINA4, SERPINA5, SERPINA6, SERPINA7, SERPINB1, SERPINB5, SERPINC1, SERPIND1, SERPINE1, SERPINF1, SERPINF2, SERPING1, SERTM2, SFN, SFRP4, SGK2, SGO1, SGPP2, SH3RF1, SH3YL1, SHBG, SHFL, SHMT1, SHPK, SIK2, SINHCAF, SIRT5, SLC10A1, SLC10A5, SLC12A2, SLC13A5, SLC16A13, SLC16A2, SLC17A1, SLC17A2, SLC17A3, SLC17A4, SLC1A1, SLC1A2, SLC1A5, SLC22A1, SLC22A10, SLC22A25, SLC22A3, SLC22A7, SLC22A9, SLC23A1, SLC23A2, SLC25A13, SLC25A18, SLC25A20, SLC25A24, SLC25A25, SLC25A27, SLC25A30, SLC25A36, SLC25A42, SLC25A47, SLC27A2, SLC27A5, SLC28A1, SLC2A1, SLC2A2, SLC2A9, SLC30A1, SLC30A10, SLC31A1, SLC35D1, SLC35F2, SLC37A1, SLC37A4, SLC38A1, SLC38A3, SLC38A4, SLC39A10, SLC39A14, SLC39A5, SLC43A1, SLC43A3, SLC44A2, SLC44A3, SLC44A4, SLC46A1, SLC46A3, SLC47A1, SLC4A7, SLC51A, SLC5A1, SLC6A1, SLC6A12, SLC6A13, SLC6A14, SLC6A16, SLC6A20, SLC6A6, SLC6A8, SLC71A2, SLC7A1, SLC7A11, SLC7A2, SLC7A5, SLC7A6, SLC7A9, SLC9A2, SLC9B2, SLCO1B1, SLCO1B3, SLCO2B1, SLCO4C1, SLFN13, SLITRK3, SMARCA1, SMC4, SMIM14, SMLR1, SMOC1, SMPD1, SMURF2, SNRPD1, SNTB1, SOCS2, SOD1, SORBS2, SORD, SORL1, SORT1, SOX4, SOX5, SOX9, SPIC, SPINK1, SPINT1, SPINT2, SPP1, SPP2, SPRYD4, SPTLC2, SPTLC3, SQLE, SRD5A1, SRD5A2, SRD5A3, SRGAP1, SRI, ST14, ST3GAL6, ST6GAL1, ST6GALNAC1, STAB2, STC1, STEAP2, STEAP3, STEAP4, STIL, STK38, STK39, STOM, STRADB, STYK1, SUCLG2, SUGCT, SULF1, SULT1A1, SULT1A2, SULT1C2, SULT2A1, SYNE2, SYTL2, TAF4B, TANC2, TAT, TBX3, TC2N, TCEA3, TCN1, TCTN2, TDO2, TDRD15, TENM1, TES, TESC, TEX9, TF, TFCP2L1, TFF1, TFPI, TFR2, TFRC, TGFB2, THPO, THRSP, TICRR, TIGD2, TIMD4, TKFC, TLCD4, TM4SF1, TM4SF20, TM4SF4, TM4SF5, TM6SF2, TM7SF2, TMC4, TMC5, TMC7, TMEM131L, TMEM144, TMEM150C, TMEM165, TMEM168, TMEM176A, TMEM176B, TMEM181, TMEM220, TMEM45A, TMEM54, TMEM62, TMEM65, TMEM87B, TMOD1, TMPRSS3, TMPRSS4, TMPRSS6, TMSB10, TMT1A, TMT1B, TMTC2, TNFAIP6, TNFRSF11A, TNFRSF21, TNFSF14, TNFSF15, TOP2A, TOP6BL, TP53INP1, TPM1, TPM4, TPRG1, TPX2, TRAF5, TRIM31, TRIM55, TRPV1, TSKU, TSPAN1, TSPAN13, TSPAN15, TSPAN3, TSPAN6, TSPAN8, TST, TTC38, TTC39C, TTF2, TTK, TTPA, TTPAL, TTR, TUBA1A, TUBA1B, TUBE1, TUFT1, TUG1, TULP3, TYMS, UACA, UAP1, UBE2Q2, UGP2, UGT1A5, UGT2B10, UGT2B11, UGT2B15, UGT2B17, UGT2B28, UGT2B4, UGT2B7, UGT3A1, UGT8, UPB1, UPK1B, UPP2, UROC1, USH1C, USP54, VCAN, VCL, VNN1, VPS35, VSIG1, VXN, WDHD1, WDR45B, WDR76, WNK3, XDH, XPNPEP2, XRCC2, XYLB, YBX3, YEATS2, YWHAZ, ZBTB16, ZC2HC1A, ZC3H13, ZCCHC2, ZDHHC13, ZDHHC20, ZDHHC7, ZFHX4, ZG16, ZNF267, ZNF28, ZNF385B, ZNF462, ZNF468, ZNF532, ZNF600, ZNF607, ZNF684, ZNF827, ZNF888, ZWILCH
